Paper: PMC4951699
Source: Rummagene, which extracts columns of genes from supplementary tables. Genes are given as human symbols even where the study used another organism, and not in the table's order.

Column: srep29930.nxml--Gene
Caption: the DNA methylation levels of the CpG sites within the gene. As shown in **Table 2**  Correlation of DNA methylation and gene expressionADME GenesABCC3ABCG1ALDH8A1CHST3CYP7B1FMO1GPX3GPX7GSTT1HNMTSLC22A2SLC28A1SLC2A5SLC6A6SLC7A8SLCO2A1SOD2SULF1Drug Target GenesCCND2CDH1CDK6DDR2ERBB3ERGKDRPDGFRB
Genes (26): ABCC3 ABCG1 ALDH8A1 CCND2 CDH1 CDK6 CHST3 CYP7B1 DDR2 ERBB3 ERG FMO1 GPX3 GPX7 GSTT1 HNMT KDR PDGFRB SLC22A2 SLC28A1 SLC2A5 SLC6A6 SLC7A8 SLCO2A1 SOD2 SULF1
